Paper: PMC6510809
Gene lists read by software from the paper's tables and supplementary files (Rummagene). Names were converted to human gene symbols, whatever the organism studied; row order is not kept.

Column: 12015_2018_9845_MOESM2_ESM.docx-0-Gene_Symbol_s
Caption: (DOCX 36 kb)
Genes (48): ACOX2, ALB, B2M, CACNA1C, CAMK4, CD44, CEBPB, CPE, DLL1, DPP4, ENG, FOS, FZD2, G6PD, GAB1, GLIS3, GRB2, GUSB, HES1, HPRT1, IGF1R, IRS1, IRS2, ITGB1, JUN, KCNJ11, KCNK3, KRT18, KRT19, KRT8, NANOG, NCK1, NES, NT5E, ONECUT2, PCSK1, PECAM1, PFKFB2, PIK3R2, POU5F1, RAB3B, SNAP25, SORBS1, SOX17, STX1A, STXBP1, VAMP2, VIM
